Gene lists read by software from the paper's tables and supplementary files (Rummagene). Names were converted to human gene symbols, whatever the organism studied; row order is not kept.

Genes (40): ABHD5, ASPH, CACNA1D, CAMKK2, COL24A1, CPLX1, DERL1, DTX4, DUSP1, EIF2S3, EMCN, EML6, FBXO9, HLA-DQB1, KCTD12, LBH, LRP12, MAP3K2, NAALAD2, NFX1, NKTR, NREP, OSBPL3, OTOGL, PDGFD, PTGS2, RAPGEF5, SCRT1, SLC17A6, SPTLC2, SSR1, TCERG1L, TMED5, TPD52L1, TRAK1, TRAM2, VANGL1, XKR6, ZMAT4, ZNF160
Column: pone.0220389.s006.xlsx-Long_DOI-hsa-miR-137_predicted_genes_Genes_2714_vs_Prefrontal_cortex_Brodmann_area_46_-_schizophrenics_with_long_DOI__vs__healthy_controls_Genes_245_Common_Genes_40; pone.0220389.s006.xlsx-Long_DOI-Unnamed_3
Caption: down: 21, 7–18 years (up: 97, down: 204), ≤4 years (up: 73, down: 343) (**S6 Table**)  Genes overlapping between transcriptional changes in patients with schizophrenia and hsa-miR-137 putative target genes.(XLSX)  Click here for additional data file

Genes (301): ABHD6, ABI2, ABI3BP, ABTB1, ADAM23, AFF3, AGGF1, AHCTF1, AHCYL1, AKTIP, ALDH1A3, ALDH8A1, ANAPC1, ANKRD12, API5, ARG2, ARHGAP20, ARHGAP44, ARHGAP5, ARHGEF7, ARMC8, ARRDC4, ATG5, ATP2A2, ATP2B2, ATP6V1B2, B3GALT2, B4GALT6, BAZ1A, BBX, BCAP29, BCAT1, BDP1, BEND6, BMPR2, C1orf198, C2orf68, CACNB2, CADPS, CADPS2, CALD1, CBFA2T2, CBR4, CCDC152, CCNI, CCNY, CDC42, CDC42BPA, CDC42SE2, CDK19, CDS1, CERK, CHD1, CHD7, CHRM3, CLGN, CLUL1, CNST, CTTNBP2NL, DAAM1, DCLK1, DICER1, DLGAP1, DNAJC18, DNAJC27, DPY19L1, DTNA, DZIP1, EFEMP2, EFR3A, EIF5, EIF5B, ENTPD4, EPDR1, EPHA4, ERBIN, ERLIN2, ESRRG, FAIM2, FAM120C, FAM3C, FASTKD2, FAT3, FBXL7, FBXO33, FBXO9, FERRY3, FGF9, FHL2, FKBP1A, FKBP4, FMNL2, FNDC3B, FNIP2, FOXP2, FRA10AC1, FUBP3, FXYD6, GABBR2, GABRA1, GDPD1, GEMIN2, GLCCI1, GLIPR1, GLIS3, GLRX3, GLS, GNA13, GNAI3, GNL1, GNS, GPR137C, GRIN2A, GTPBP10, GUCY1A1, GUCY1A2, GULP1, H2AZ2, HBS1L, HERC3, HSD17B11, HSPA12A, HTR5A, HYCC2, IDE, INO80D, INPP4A, ITGAV, JCAD, KAT2B, KCNA1, KCNA2, KCNC2, KCNJ3, KCNK1, KLF15, KMO, KMT2A, LAPTM4B, LCP2, LEPROT, LGALS8, LRP10, LRRC4, LRRC58, LRRN3, MAP2K4, MAP3K13, MAP3K20, MAPK10, MAPK8, MARK1, METAP1, MFSD6, MIA3, MOSMO, MRPL4, MSI2, MTO1, MTR, NBEA, NEFH, NEGR1, NFIB, NFYC, NGLY1, NIPBL, NLGN4X, NOS1, NPAS3, NR3C1, NREP, NRXN1, NRXN3, NSG1, NSUN4, NTAQ1, NUS1, NXT2, OAS2, OCRL, OSBPL11, OXR1, PCGF5, PDCD6, PDE1A, PDE4D, PDE7A, PFN2, PHF3, PHGDH, PHYHIPL, PIAS2, PITPNA, PKN2, PLCXD3, PLXDC1, PMP2, POLR2C, PPM1E, PPP1CB, PPP5C, PRDX6, PRKAB1, PRPF40A, PTAR1, PTBP1, PTCD3, PTN, PTPN5, PVALB, QKI, QSER1, RAB11A, RAB39B, RAB3B, RAB6A, RANBP9, RASGRF1, RASSF2, RCAN2, RECQL, RELL2, RET, RNPC3, RPS6KA3, RSF1, RSL1D1, RUFY3, SAR1B, SCAMP1, SCN2B, SH3GLB1, SHROOM2, SKP2, SLC1A1, SLC25A5, SLC2A14, SLC30A7, SLC35B4, SLC35E2B, SLC44A1, SLC4A8, SLC6A15, SLC6A17, SLF2, SMURF2, SNX25, SP1, SPATS2, SPOCK2, SRPRA, SSBP2, SSBP3, STK3, STK38, STRBP, SULF1, SV2B, SYN2, SYNDIG1, SYNJ1, SYT2, TBC1D19, TBC1D4, TCF12, TCFL5, TIGAR, TIGD1, TJP1, TMCC1, TMEM170A, TMEM245, TMX4, TRIM23, TRIM3, TRMT2B, TSC22D2, TTPAL, TUSC3, UBASH3B, UBE2B, UBE2QL1, UBE2Z, UBLCP1, UCHL5, UGCG, UGP2, VIM, VSNL1, YRDC, ZC3HAV1, ZDHHC3, ZEB2, ZFYVE16, ZMAT3, ZNF326, ZNF329, ZNF385B, ZNF385D, ZNF652
Column: pone.0220389.s006.xlsx-Intermediate_DOI-Unnamed_3

Genes (414): ABHD2, ABHD5, ABHD6, ABI2, ABTB1, ACSL3, ADD2, ADO, AFF3, AGPS, AIDA, AIMP1, ANKRD12, ANKRD28, ANO4, AP1G1, API5, ARHGAP20, ARK2N, ASXL1, ASXL2, ATG14, ATG2B, ATP13A4, ATP2A2, ATP2B2, ATP5PB, B4GALT6, BACH1, BAG4, BAZ2A, BCAP29, BCL2L11, BCL2L13, BCLAF1, BCORL1, BPNT2, C1orf21, C21orf91, CACFD1, CADM2, CADPS, CALCOCO1, CBR4, CCNG2, CCNI, CCSAP, CCT6A, CDC42SE2, CDC50B, CEP97, CFL2, CHGA, CHIC1, CHM, CISD1, CLASP2, CLDN11, CNOT6, CNST, COG3, COG6, COX20, CPD, CREBRF, CSE1L, CSNK1A1, CSNK1G3, CSRNP3, CST3, CTDSPL, CTNNA1, CUL4A, CUL5, CUX1, CYB5R4, CYBA, DCAF17, DDX3X, DHX36, DHX40, DIDO1, DIP2C, DNAJC18, DNAJC27, DPF3, DR1, DSC2, DST, DTNA, EDA, EDEM1, EDIL3, EGFR, EIF1, EIF5, EIF5B, ELOC, ELOVL1, ENKUR, ENPP4, EPHA4, EPHA7, ERBB3, EXOC5, FAAP20, FANCF, FBXO28, FBXO9, FERRY3, FNIP1, FOXP2, FPGT, FRS2, FRY, FRYL, G2E3, GCLC, GDAP1, GDF11, GEMIN2, GFPT1, GFPT2, GIT2, GLCCI1, GLIS3, GLS, GMFB, GNS, GOLGA7, GORASP2, GOSR1, GPD2, GPR137C, GSK3B, GSPT1, GTPBP10, GUCA1B, GULP1, HAUS6, HBS1L, HNRNPU, HP1BP3, HTR1F, HTR2C, HYCC2, ICA1L, IDE, IFIT3, IFIT5, IGFBP5, IKZF4, IL1R1, ING2, IRS2, ISM2, JAKMIP2, JAZF1, JDP2, JUN, KANK4, KLF3, KLF7, KMT2A, LAMP2, LAPTM4B, LIMCH1, LPAR5, LPGAT1, LPP, LRP12, LRP6, LUZP1, LYPLAL1, MAGI3, MAN2A1, MAP1B, MAP2K4, MAP3K2, MAP3K7, MAP4K5, MAPK1, MAPK10, MAPK8, MARCHF7, MAST4, MBNL2, MBTPS2, MCMBP, MFSD6, MIB1, MOB4, MPPED2, MRPL43, MSI2, MTMR2, MTUS1, MYSM1, NAA38, NAALAD2, NAB1, NABP1, NCK1, NCOA1, NCOA2, NEGR1, NF1, NFATC1, NFIB, NFX1, NFYB, NHS, NIPA1, NIPBL, NR3C1, NREP, NUCKS1, NXPE3, OCRL, OSBP2, OSTM1, OXR1, PAK2, PANX1, PAPOLA, PARD3, PDCD6IP, PDE1A, PDS5A, PDS5B, PEPD, PEX3, PFKFB2, PHF20, PHF20L1, PHYHIPL, PIK3C2A, PITPNA, PLCB1, PLD1, PLEKHF2, PLP1, POLR2C, POLR2M, PPM1E, PPP1CB, PPP1R37, PPP1R3C, PPP2R5C, PPP3CB, PPP4R3A, PPP6C, PRKAA1, PRKAG2, PRKCB, PRKD3, PRMT2, PROX1, PRPF40A, PSMC2, PTGES3, PTPRD, QKI, RAB11A, RAB11B, RAB30, RAB3B, RAB6A, RABGAP1L, RABL3, RAC1, RAD21, RANBP2, RAPH1, RBM12, RDX, RECQL, REPS2, RFC3, RGMB, RIC3, RICTOR, RIMS4, RNF141, RNF180, RNF6, RNLS, RORA, RORB, RPA1, RPL15, RPS6KB1, RSBN1, RSF1, RYR3, SAR1B, SCAMP1, SCARB2, SCD5, SCN1A, SELENOT, SEPTIN11, SERBP1, SETD5, SH3BGRL, SH3TC1, SKIC3, SLC11A2, SLC12A2, SLC1A1, SLC28A3, SLC2A3, SLC35A3, SLC39A10, SLC39A14, SLC39A6, SLC44A1, SLC5A3, SLC8A1, SLF2, SLMAP, SMAD4, SMARCA5, SMC6, SMURF1, SNRK, SNX1, SNX2, SON, SORBS2, SORT1, SOX21, SOX4, SPEF2, SPOCK3, SPOPL, SPTLC1, SPTLC2, SRPK1, SRPK2, SS18, SSBP2, SSR1, ST13, STK11, STRN, STS, STX17, SULF1, SUPT7L, SYN2, SYN3, SYNCRIP, SYNJ1, SYT7, TBC1D12, TBX3, TCAIM, TCEA3, TENT2, THAP1, TIA1, TIAL1, TJP1, TLE4, TMED5, TMEM135, TMEM33, TMEM50B, TMF1, TMOD2, TMTC4, TNPO1, TRIM23, TRMT13, TWIST1, TXNDC15, UBA6, UBE2H, UBQLNL, UBXN4, UEVLD, UGP2, USP30, USP36, USP38, USP46, VPS37A, VPS4B, WARS2, WASHC2C, WASL, WDR48, WNT7A, WSB1, WWP2, XIAP, YTHDF3, ZBTB38, ZDHHC1, ZDHHC21, ZDHHC3, ZFAND5, ZMAT3, ZMYND11, ZNF160, ZNF233, ZNF24, ZNF385B, ZNF445, ZNF512, ZNF516, ZNF654, ZRANB1
Column: pone.0220389.s006.xlsx-Short_DOI-Unnamed_3

Paper: PMC6667145 (part 2 of 2)
